Paper: PMC6547541 (part 1 of 20)
Source: Rummagene, which extracts columns of genes from supplementary tables. Genes are given as human symbols even where the study used another organism, and not in the table's order.

Column: 13059_2019_1713_MOESM2_ESM.xlsx-PageRank_UP-Unnamed_9
Caption: regulatory changes that are invisible to current analytical approaches. Thus, we generated healthy and T**2**  MSigDB enrichments for gene sets with altered centrality. (XLSX 14300 kb)
Genes (163): ZNF394, FOXP2, CREB3, PRR16, BMP8A, SSBP3, PSMB5, TCF21, LARP1, PCBP3, TAGLN3, PF4, HAND2, PPP1CA, MAPK8IP1, ZNF835, TEAD3, CRYM, VWC2L, ZNF34, ZNF90, NUP93, NCK2, SSBP4, PIK3R2, RIPPLY2, INSM1, PAX6, LSM7, FGF7, CTSH, HLF, MEIS3, PSME1, HSPA5, YBX1, ZNF81, TCEAL2, HAX1, TRIM6, RGMA, SOX12, ZFP36L2, ABCA2, ELOB, VGLL3, NPM1, HIVEP3, OSR2, HEY1, TXK, CLPP, BEX1, SLC38A3, POLR2I, NEUROD1, TSHZ1, DLL4, POU2F3, DDX1, NANOS1, ZFHX4, CELF6, PHF1, GRB7, ZNF414, INS, RORB, NRARP, MAP2K5, ZNF419, PHB2, KLF9, TBL1X, TSPYL2, NGDN, NR0B1, GMNN, TAF9, NDN, PFDN5, FZD8, HNF4G, SUSD4, F2R, TMSB4X, LGALS9, CTDP1, NGF, USP2, TCF7, ENG, SERPINE2, NOVA1, CELF4, C8A, EDNRB, NPAS3, CAND2, TLR4, COMMD9, CIITA, NR6A1, APOE, ZCCHC18, COL3A1, PSMC2, THRSP, MAGEL2, EAPP, SLIT3, DBP, SNAI2, TLE2, MAPRE3, CDCA7L, RPS6KA5, ASCL1, HLX, TRIP6, PHGDH, ZNF10, HYAL2, CCBE1, MED19, MTPAP, SRY, POLR1C, CCNQ, ZNF416, RAB26, ARNT2, TXN, DKC1, MLXIPL, ZNF697, CBX2, HSF2, SRF, STK40, CELF3, ARHGAP22, MESP2, ACTC1, LDB2, TWIST1, TCF24, DDR2, FOXP4, ZNF688, PTGIS, PRKD1, RFX8, PRKACA, TCEAL1, DDX19B, CDK4, CNTN1, MYT1, MEF2C, NKX2-2, NDUFA13, DUSP26

Column: 13059_2019_1713_MOESM2_ESM.xlsx-PageRank_UP-Unnamed_10
Caption: regulatory changes that are invisible to current analytical approaches. Thus, we generated healthy and T**2**  MSigDB enrichments for gene sets with altered centrality. (XLSX 14300 kb)
Genes (163): RORB, HSPA5, TRIM6, NGDN, NDN, CBX2, LSM7, VGLL3, CTSH, BEX1, ACTC1, TCEAL1, MEF2C, COL3A1, NGF, DUSP26, MEIS3, KLF9, ZNF10, C8A, PPP1CA, PAX6, TRIP6, ZCCHC18, OSR2, LDB2, HNF4G, PHB2, PF4, RGMA, APOE, NEUROD1, SLC38A3, TLR4, COMMD9, DDX1, HIVEP3, MAGEL2, ZFHX4, MLXIPL, SLIT3, ZNF697, NRARP, RAB26, NKX2-2, ASCL1, NPM1, HYAL2, CCBE1, GMNN, NANOS1, TMSB4X, CTDP1, CAND2, SUSD4, RFX8, CLPP, DBP, DLL4, TCF7, EDNRB, PRR16, FZD8, TSHZ1, SSBP3, CDK4, MTPAP, FGF7, NDUFA13, TAF9, FOXP2, PRKD1, GRB7, CELF6, LGALS9, PSMC2, ZNF394, ELOB, HLF, EAPP, ZNF34, CCNQ, INSM1, VWC2L, THRSP, TAGLN3, HLX, TEAD3, ZNF90, DDR2, PSMB5, MED19, PCBP3, TCEAL2, TCF21, TLE2, SRY, HSF2, INS, CELF4, TBL1X, MAPK8IP1, ZNF835, ZNF414, SSBP4, POLR2I, CRYM, CELF3, ZNF81, LARP1, ARNT2, PRKACA, TXN, RIPPLY2, PSME1, TCF24, HEY1, TSPYL2, PTGIS, NCK2, MAPRE3, ZFP36L2, ARHGAP22, MESP2, FOXP4, MAP2K5, USP2, HAND2, SERPINE2, POU2F3, ZNF883, MYT1, DDX19B, BMP8A, SRF, RPS6KA5, ZNF416, NR0B1, ZNF688, HAX1, NUP93, PIK3R2, NPAS3, NOVA1, NR6A1, F2R, TWIST1, CNTN1, CREB3, CDCA7L, SNAI2, STK40, PHF1, YBX1, TXK, PHGDH, PFDN5, SOX12, DKC1, ZNF419, POLR1C, ENG, CIITA

Column: 13059_2019_1713_MOESM2_ESM.xlsx-PageRank_UP-Unnamed_11
Caption: regulatory changes that are invisible to current analytical approaches. Thus, we generated healthy and T**2**  MSigDB enrichments for gene sets with altered centrality. (XLSX 14300 kb)
Genes (161): HLF, RORB, NDUFA13, SLIT3, DKC1, INSM1, BEX1, TAF9, ARNT2, CNTN1, TCEAL6, ARHGAP22, POLR2I, TLR4, VGLL3, NPM1, NPAS3, ZFP36L2, TCF7, HAX1, RFX8, PF4, HEY1, GRB7, SSBP4, PRKACA, CELF3, PFDN5, KLF9, TMSB4X, NEUROD1, C8A, MAGEL2, RIPPLY2, TWIST1, TRIM6, GMNN, PHB2, DDR2, TSHZ1, SSBP3, FGF7, F2R, ZNF394, OSR2, TCEAL1, DLL4, ZNF416, CDCA7L, ZNF883, COL3A1, YBX1, PHF1, PSME1, CLPP, LDB2, CREB3, DBP, APOE, BMP8A, PSMB5, STK40, PAX6, EDNRB, ENG, CTSH, CIITA, RAB26, USP2, PHGDH, TCEAL2, TBL1X, NDN, FZD8, CDK4, SRY, HLX, SRF, HNF4G, PCBP3, SOX12, CCBE1, TEAD3, NKX2-2, ZNF688, PRKD1, DUSP26, ZNF835, HYAL2, HSPA5, CTDP1, ZNF34, SUSD4, SERPINE2, NANOS1, NUP93, DDX19B, ELOB, TLE2, MAPK8IP1, TRIP6, FOXP4, ZNF81, NGF, RGMA, MLXIPL, ZNF697, RPS6KA5, CCNQ, THRSP, LSM7, ZNF419, CELF4, CBX2, DDX1, PPP1CA, NR0B1, FOXP2, PRR16, MTPAP, ZFHX4, COMMD9, ASCL1, PTGIS, POLR1C, CELF6, MESP2, HSF2, POU2F3, MEIS3, SNAI2, NRARP, TCF21, NCK2, ZNF10, TXK, VWC2L, PSMC2, HIVEP3, ZNF414, EAPP, PIK3R2, MEF2C, CAND2, INS, CRYM, LARP1, HAND2, SLC38A3, MAPRE3, MED19, TXN, ZCCHC18, NR6A1, LGALS9, TAGLN3, MAP2K5, NGDN, NOVA1, TSPYL2, MYT1

Column: 13059_2019_1713_MOESM2_ESM.xlsx-PageRank_UP-Unnamed_12
Caption: regulatory changes that are invisible to current analytical approaches. Thus, we generated healthy and T**2**  MSigDB enrichments for gene sets with altered centrality. (XLSX 14300 kb)
Genes (157): MYT1, THRSP, MAP2K5, LSM7, HAND2, SSBP3, TLE2, CTSH, NR0B1, CELF3, HAX1, ASCL1, PRKACA, ELOB, TSHZ1, RFX8, CREB3, GRB7, PRR16, PRKD1, NGF, TWIST1, VGLL3, CDK4, SNAI2, MED19, HNF4G, CELF4, HSPA5, PPP1CA, HEY1, ZFP36L2, FZD8, PHB2, TCEAL2, NDN, ZNF81, COL3A1, PF4, ENG, USP2, SOX12, SERPINE2, F2R, YBX1, STK40, TRIM6, MAPRE3, RAB26, HLX, TCEAL1, DLL4, RORB, CBX2, SLC38A3, CRYM, TMSB4X, FOXP4, POLR2I, NR6A1, ZNF414, ZNF10, RIPPLY2, TCF21, MEIS3, CLPP, CIITA, ZNF90, SLIT3, ZNF697, SRF, PAX6, POLR1C, ZNF835, NPAS3, SRY, NRARP, TCF7, ZNF419, SSBP4, LARP1, HLF, BEX1, HYAL2, C8A, PHF1, ZNF688, MAGEL2, MLXIPL, MTPAP, PHGDH, PCBP3, TBL1X, FGF7, HIVEP3, KLF9, MAPK8IP1, NEUROD1, NKX2-2, DDX1, LGALS9, NPM1, LDB2, DBP, POU2F3, ZNF883, CCNQ, DUSP26, PFDN5, TXN, TXK, DDR2, PSME1, CCBE1, NUP93, EAPP, PSMC2, RPS6KA5, FOXP2, MEF2C, TSPYL2, RGMA, ZFHX4, TEAD3, EDNRB, DKC1, DDX19B, ZCCHC18, SUSD4, INS, NOVA1, CNTN1, ZNF394, PIK3R2, TAF9, PSMB5, NDUFA13, OSR2, NCK2, GMNN, NANOS1, MESP2, NGDN, BMP8A, TRIP6, PTGIS, VWC2L, ZNF34, COMMD9, INSM1, CAND2, CTDP1, CDCA7L, TAGLN3, TLR4, HSF2, CELF6

Column: 13059_2019_1713_MOESM2_ESM.xlsx-PageRank_UP-Unnamed_13
Caption: regulatory changes that are invisible to current analytical approaches. Thus, we generated healthy and T**2**  MSigDB enrichments for gene sets with altered centrality. (XLSX 14300 kb)
Genes (144): ZNF697, POU2F3, ZNF419, INSM1, RFX8, MEF2C, INS, GMNN, TWIST1, ZFP36L2, STK40, CELF4, TCF21, PHB2, NUP93, MAP2K5, DDX1, GRB7, FOXP2, VWC2L, NRARP, ENG, CCBE1, NPM1, DKC1, SSBP3, ZNF688, YBX1, PRKD1, SRY, TSPYL2, USP2, TLR4, ZNF416, TEAD3, DLL4, PPP1CA, PIK3R2, SLC38A3, CDK4, RIPPLY2, LARP1, MAPK8IP1, EDNRB, TAGLN3, PRR16, RORB, THRSP, NEUROD1, NGF, FOXP4, PTGIS, RAB26, F2R, SNAI2, RGMA, NOVA1, ZFHX4, NDUFA13, OSR2, LSM7, CTDP1, SUSD4, SOX12, MAGEL2, TCEAL1, MYT1, COL3A1, HAX1, HIVEP3, DDX19B, TMSB4X, PHF1, CREB3, CCNQ, MTPAP, PF4, TSHZ1, PSME1, ZCCHC18, NR6A1, PHGDH, HLF, LGALS9, FZD8, MESP2, TXN, MAPRE3, MEIS3, TXK, NANOS1, MLXIPL, PFDN5, RPS6KA5, TCF7, CTSH, TRIM6, ZNF10, CIITA, ELOB, ZNF414, TLE2, HNF4G, DBP, HEY1, BMP8A, HSF2, PRKACA, NR0B1, ZNF394, NDN, HSPA5, NPAS3, ZNF34, HAND2, KLF9, POLR1C, SRF, POLR2I, CRYM, NGDN, DUSP26, TAF9, FGF7, SLIT3, SSBP4, HLX, DDR2, PSMB5, CNTN1, TCEAL2, TRIP6, CAND2, SERPINE2, TBL1X, CELF6, HYAL2, NCK2, VGLL3, PCBP3, PAX6, PSMC2, LDB2, NKX2-2

Column: 13059_2019_1713_MOESM2_ESM.xlsx-PageRank_UP-Unnamed_14
Caption: regulatory changes that are invisible to current analytical approaches. Thus, we generated healthy and T**2**  MSigDB enrichments for gene sets with altered centrality. (XLSX 14300 kb)
Genes (138): ZNF835, MED19, GMNN, DDX1, ENG, TSHZ1, INS, VWC2L, HLF, MAPK8IP1, DKC1, HAND2, SLC38A3, DDR2, ZNF688, CCNQ, NR6A1, TCF21, SRF, CCBE1, TRIM6, SNAI2, CIITA, CRYM, RORB, SSBP4, ZNF34, DBP, ZNF10, LDB2, ZNF697, CTSH, ZNF394, TMSB4X, MAPRE3, PRKACA, PHGDH, NGDN, HNF4G, INSM1, TLE2, FZD8, FOXP2, NUP93, HSPA5, VGLL3, PSMB5, NOVA1, LGALS9, PFDN5, PRR16, CREB3, DLL4, MEIS3, PAX6, SOX12, TCF7, EDNRB, TAF9, TCEAL2, PF4, PSMC2, MLXIPL, NKX2-2, HSF2, LSM7, PTGIS, TXN, TBL1X, PRKD1, TLR4, NPAS3, SUSD4, NANOS1, TAGLN3, F2R, STK40, MTPAP, POLR2I, COL3A1, PIK3R2, NRARP, CNTN1, MAP2K5, PPP1CA, LARP1, HYAL2, FGF7, ZCCHC18, NDUFA13, MAGEL2, TWIST1, TEAD3, POLR1C, DUSP26, NGF, PHB2, PSME1, POU2F3, YBX1, ZFP36L2, TXK, THRSP, HIVEP3, TCEAL1, TRIP6, MEF2C, NDN, ZFHX4, HEY1, GRB7, RGMA, PHF1, SRY, HLX, NR0B1, NPM1, ZNF81, TSPYL2, ZNF90, FOXP4, OSR2, CTDP1, MYT1, CDK4, ZNF419, SERPINE2, HAX1, NEUROD1, SLIT3, USP2, KLF9, RPS6KA5, CBX2, NCK2, ELOB, RAB26, SSBP3

Column: 13059_2019_1713_MOESM2_ESM.xlsx-PageRank_UP-Unnamed_15
Caption: regulatory changes that are invisible to current analytical approaches. Thus, we generated healthy and T**2**  MSigDB enrichments for gene sets with altered centrality. (XLSX 14300 kb)
Genes (129): MAP2K5, MAGEL2, NPAS3, TWIST1, VWC2L, NR0B1, TAGLN3, SRF, ZNF34, INS, MAPK8IP1, ZCCHC18, NANOS1, NPM1, PHGDH, YBX1, GRB7, MED19, LARP1, DDR2, OSR2, TCEAL2, PHB2, ZFHX4, GMNN, RAB26, DDX19B, NGF, EDNRB, TRIP6, PRKD1, STK40, DKC1, PF4, TCEAL1, ZNF835, TLE2, VGLL3, NUP93, NCK2, MTPAP, FZD8, HLX, POLR2I, ZNF10, PAX6, DLL4, TMSB4X, SUSD4, KLF9, LDB2, HYAL2, MLXIPL, HLF, NKX2-2, NEUROD1, NDN, FOXP2, HSPA5, FOXP4, COL3A1, POLR1C, SNAI2, CDK4, PSME1, ENG, CIITA, PRR16, SOX12, FGF7, HNF4G, NGDN, TRIM6, MEF2C, ZNF414, USP2, PHF1, RFX8, TXK, MYT1, PPP1CA, RPS6KA5, SERPINE2, TSPYL2, ELOB, TLR4, PSMC2, PRKACA, LGALS9, TEAD3, TAF9, NR6A1, ZFP36L2, CREB3, HEY1, CTSH, TCF7, F2R, HIVEP3, RGMA, HAND2, NDUFA13, POU2F3, LSM7, INSM1, PIK3R2, TCF21, SRY, SSBP4, TSHZ1, CCNQ, MEIS3, THRSP, RIPPLY2, SSBP3, SLC38A3, PTGIS, ZNF394, SLIT3, RORB, DUSP26, NOVA1, EAPP, PFDN5, NRARP, PSMB5, TXN, TBL1X, HAX1

Column: 13059_2019_1713_MOESM2_ESM.xlsx-PageRank_UP-Unnamed_16
Caption: regulatory changes that are invisible to current analytical approaches. Thus, we generated healthy and T**2**  MSigDB enrichments for gene sets with altered centrality. (XLSX 14300 kb)
Genes (127): POU2F3, PRKACA, PCBP3, RGMA, NR0B1, MEIS3, VWC2L, OSR2, SSBP3, HLX, NGF, TSHZ1, HSF2, USP2, SNAI2, MAPRE3, ZNF394, PHB2, MYT1, ZNF81, MAPK8IP1, MEF2C, TRIM6, HAND2, NOVA1, RIPPLY2, GRB7, ZNF688, POLR1C, NR6A1, NDN, SLIT3, SRF, HNF4G, NPAS3, TLE2, HSPA5, RORB, NKX2-2, SUSD4, MAP2K5, CCNQ, PHF1, NRARP, NPM1, VGLL3, PRR16, TCF7, COL3A1, TMSB4X, PAX6, LGALS9, FZD8, TSPYL2, TXN, TAF9, NGDN, INS, LDB2, NANOS1, HLF, SERPINE2, POLR2I, TCEAL2, LARP1, YBX1, HEY1, TAGLN3, PIK3R2, EDNRB, PF4, PHGDH, TCEAL1, NEUROD1, PRKD1, SLC38A3, RPS6KA5, ZFHX4, MLXIPL, TBL1X, F2R, TLR4, ZNF414, CELF3, SSBP4, FOXP2, CREB3, GMNN, KLF9, TWIST1, TXK, DLL4, DBP, TRIP6, SOX12, HIVEP3, PSMB5, DUSP26, TEAD3, ZNF10, NUP93, ENG, TCF24, THRSP, MTPAP, NDUFA13, TCF21, EAPP, LSM7, HAX1, NCK2, ZFP36L2, ZCCHC18, PSMC2, STK40, HYAL2, PFDN5, FGF7, RAB26, DDR2, PSME1, PTGIS, CTSH, RFX8, INSM1, PPP1CA, ELOB

Column: 13059_2019_1713_MOESM2_ESM.xlsx-PageRank_UP-Unnamed_17
Caption: regulatory changes that are invisible to current analytical approaches. Thus, we generated healthy and T**2**  MSigDB enrichments for gene sets with altered centrality. (XLSX 14300 kb)
Genes (109): NANOS1, TLE2, NOVA1, CCNQ, CREB3, PFDN5, PSMB5, SNAI2, RPS6KA5, ELOB, MAP2K5, PSME1, PRKD1, NR0B1, MAPRE3, RAB26, TSPYL2, VGLL3, ZFP36L2, PHF1, MLXIPL, TLR4, PPP1CA, MESP2, LDB2, DLL4, TXN, TWIST1, TBL1X, HYAL2, USP2, SUSD4, PHB2, EAPP, PRKACA, CRYM, SERPINE2, PAX6, NEUROD1, DUSP26, TSHZ1, FGF7, TAF9, TRIM6, SSBP3, NRARP, MYT1, PTGIS, CTDP1, SRF, ENG, NGF, LSM7, NPM1, SRY, RGMA, POLR1C, SOX12, HSPA5, INS, HNF4G, NUP93, SLIT3, NDN, SLC38A3, ZFHX4, HSF2, HLF, TMSB4X, HAND2, NKX2-2, TRIP6, LGALS9, TCF21, STK40, INSM1, TCF7, PRR16, PCBP3, RORB, CELF4, SSBP4, NGDN, PSMC2, EDNRB, PF4, PIK3R2, MAGEL2, HEY1, HLX, YBX1, KLF9, MAPK8IP1, MTPAP, TCEAL1, NR6A1, F2R, POLR2I, NDUFA13, NCK2, HIVEP3, TEAD3, TXK, THRSP, ZNF416, ZNF394, FOXP2, MEF2C, MEIS3

Column: 13059_2019_1713_MOESM2_ESM.xlsx-PageRank_UP-Unnamed_18
Caption: regulatory changes that are invisible to current analytical approaches. Thus, we generated healthy and T**2**  MSigDB enrichments for gene sets with altered centrality. (XLSX 14300 kb)
Genes (109): NRARP, MAPK8IP1, KLF9, DDR2, SRF, RPS6KA5, SLC38A3, TCF21, PHF1, VGLL3, INSM1, TRIM6, TBL1X, CCNQ, MAP2K5, SOX12, INS, PIK3R2, HAX1, SUSD4, RORB, STK40, PHB2, FZD8, PSMC2, PHGDH, PSME1, NPM1, POLR1C, ZFP36L2, RAB26, SERPINE2, ENG, NPAS3, NEUROD1, HLX, TCF7, NKX2-2, ZCCHC18, NOVA1, NGF, DBP, YBX1, ZNF688, FOXP4, HAND2, TSPYL2, NDN, HYAL2, TSHZ1, TXN, TAF9, CIITA, LARP1, SNAI2, EDNRB, TEAD3, HSF2, THRSP, CTDP1, NR0B1, POLR2I, FOXP2, TCEAL2, PRR16, SSBP4, HEY1, PAX6, NR6A1, SSBP3, TLE2, HLF, HSPA5, ZFHX4, PPP1CA, LGALS9, NUP93, EAPP, LDB2, RGMA, MYT1, MEF2C, TMSB4X, PF4, TXK, PCBP3, USP2, NDUFA13, RIPPLY2, ZNF419, FGF7, NGDN, F2R, OSR2, SLIT3, TRIP6, PRKACA, PSMB5, ZNF414, TLR4, MLXIPL, PRKD1, MTPAP, PTGIS, TWIST1, TCEAL1, ZNF394, POU2F3, NCK2

Column: 13059_2019_1713_MOESM2_ESM.xlsx-PageRank_UP-Unnamed_19
Caption: regulatory changes that are invisible to current analytical approaches. Thus, we generated healthy and T**2**  MSigDB enrichments for gene sets with altered centrality. (XLSX 14300 kb)
Genes (103): TRIM6, SRY, TWIST1, RPS6KA5, CNTN1, HAX1, FGF7, STK40, TCF7, MED19, NEUROD1, MAP2K5, PSME1, INS, PTGIS, TLE2, SUSD4, TSPYL2, THRSP, TRIP6, MEIS3, HYAL2, NKX2-2, FOXP2, NPAS3, TLR4, ZNF90, TXN, MAPRE3, TCF21, NR6A1, INSM1, FZD8, PSMB5, NGF, HSPA5, TAGLN3, PRKACA, CCNQ, POLR1C, SNAI2, SLIT3, NPM1, ZFHX4, SRF, ELOB, DDX1, MTPAP, PF4, ZNF81, ZFP36L2, DBP, NRARP, VGLL3, HAND2, USP2, OSR2, TMSB4X, NCK2, HEY1, TBL1X, MEF2C, LGALS9, SLC38A3, NUP93, POLR2I, TCEAL1, RAB26, SOX12, TAF9, YBX1, NR0B1, TCEAL6, F2R, HLX, MAPK8IP1, HNF4G, SSBP4, PPP1CA, PHB2, TEAD3, SERPINE2, PRR16, LDB2, TXK, RORB, VWC2L, PRKD1, DDR2, RGMA, PSMC2, NDUFA13, POU2F3, EDNRB, KLF9, PAX6, NDN, PIK3R2, GRB7, ENG, TSHZ1, MAGEL2, PHF1

Column: 13059_2019_1713_MOESM2_ESM.xlsx-PageRank_UP-Unnamed_20
Caption: regulatory changes that are invisible to current analytical approaches. Thus, we generated healthy and T**2**  MSigDB enrichments for gene sets with altered centrality. (XLSX 14300 kb)
Genes (95): VWC2L, TXK, MESP2, ZNF688, FOXP2, NEUROD1, RPS6KA5, GRB7, TXN, OSR2, TCF21, KLF9, RAB26, NPM1, PSMC2, USP2, SNAI2, HLX, NANOS1, PSMB5, HAX1, TAF9, NGF, PIK3R2, DLL4, RORB, TMSB4X, SERPINE2, NR6A1, MEF2C, YBX1, ZFHX4, PTGIS, POLR2I, TRIM6, FGF7, TRIP6, NUP93, FZD8, PRKACA, PPP1CA, MAP2K5, MLXIPL, INS, NDN, SSBP3, DKC1, SLC38A3, INSM1, TCF7, TSPYL2, PHF1, HYAL2, NRARP, PHGDH, SLIT3, HNF4G, HAND2, HSF2, SOX12, SRF, PCBP3, PHB2, MAPK8IP1, NR0B1, PAX6, NKX2-2, NDUFA13, PF4, TCEAL1, TLR4, ZFP36L2, LARP1, PSME1, TLE2, ZNF394, RGMA, HSPA5, TEAD3, NOVA1, PRKD1, CCNQ, CREB3, PRR16, SUSD4, ENG, SRY, LGALS9, HEY1, TSHZ1, TBL1X, LDB2, SSBP4, TAGLN3, TWIST1

Column: 13059_2019_1713_MOESM2_ESM.xlsx-PageRank_UP-Unnamed_21
Caption: regulatory changes that are invisible to current analytical approaches. Thus, we generated healthy and T**2**  MSigDB enrichments for gene sets with altered centrality. (XLSX 14300 kb)
Genes (90): NOVA1, TSPYL2, FZD8, NKX2-2, TAF9, TRIM6, NUP93, SNAI2, TMSB4X, NR0B1, USP2, PSME1, GMNN, NRARP, MAPK8IP1, PPP1CA, INSM1, NPM1, SRF, TXN, PHB2, FOXP2, TAGLN3, RGMA, NEUROD1, POU2F3, MYT1, ELOB, LDB2, SSBP3, PF4, ZFHX4, SOX12, NDN, ZFP36L2, CTDP1, TCF7, HSF2, DUSP26, TSHZ1, HEY1, NANOS1, MLXIPL, SLIT3, NR6A1, MEIS3, ZNF90, HSPA5, HYAL2, PIK3R2, TWIST1, NGF, NGDN, HLX, PHGDH, TBL1X, MAP2K5, PRKACA, ZNF697, TLR4, EAPP, STK40, PHF1, GRB7, PAX6, PTGIS, F2R, LGALS9, INS, SRY, NDUFA13, TCF21, FGF7, HAX1, TLE2, SERPINE2, ZNF414, NCK2, MAPRE3, TCEAL1, PSMB5, PRKD1, YBX1, MEF2C, RAB26, POLR2I, PSMC2, RPS6KA5, VWC2L, RORB

Column: 13059_2019_1713_MOESM2_ESM.xlsx-PageRank_UP-Unnamed_22
Caption: regulatory changes that are invisible to current analytical approaches. Thus, we generated healthy and T**2**  MSigDB enrichments for gene sets with altered centrality. (XLSX 14300 kb)
Genes (89): NR6A1, PSME1, ZNF419, STK40, ELOB, SLC38A3, RAB26, EAPP, GMNN, PRKACA, TSPYL2, PHB2, ZFHX4, MAPRE3, RGMA, MTPAP, TBL1X, SRF, LGALS9, SERPINE2, ZFP36L2, MEF2C, SSBP4, VWC2L, RFX8, PSMB5, MEIS3, NEUROD1, MYT1, SSBP3, NKX2-2, GRB7, PAX6, HYAL2, SLIT3, NGF, TAF9, YBX1, SOX12, INS, HAND2, TRIM6, HSF2, TRIP6, NPAS3, TCEAL1, MAPK8IP1, MAP2K5, TAGLN3, FZD8, HSPA5, POLR1C, INSM1, TWIST1, NCK2, TXK, USP2, CTSH, PRKD1, TSHZ1, PIK3R2, TLE2, FGF7, TLR4, PF4, NDN, NDUFA13, ENG, RIPPLY2, NOVA1, TMSB4X, OSR2, POLR2I, NUP93, TCF21, MLXIPL, NR0B1, NANOS1, SNAI2, RPS6KA5, NPM1, ZNF414, TCF7, KLF9, HLX, PSMC2, HIVEP3, RORB, PTGIS

Column: 13059_2019_1713_MOESM2_ESM.xlsx-PageRank_UP-Unnamed_23
Caption: regulatory changes that are invisible to current analytical approaches. Thus, we generated healthy and T**2**  MSigDB enrichments for gene sets with altered centrality. (XLSX 14300 kb)
Genes (73): OSR2, PIK3R2, PAX6, HYAL2, INSM1, PRKACA, SLIT3, TCF21, TSPYL2, FOXP2, INS, SRY, NEUROD1, TRIP6, NCK2, TBL1X, NDN, ZFP36L2, TXN, PHGDH, RPS6KA5, SLC38A3, ELOB, PSMC2, MAP2K5, PRKD1, TWIST1, NR0B1, MAPK8IP1, RAB26, LGALS9, TCF7, SRF, USP2, PHB2, PPP1CA, EDNRB, PSME1, TCEAL1, TXK, SSBP3, PF4, RORB, SERPINE2, POLR2I, MLXIPL, NRARP, DBP, TLR4, NPM1, KLF9, SNAI2, STK40, NDUFA13, SOX12, NANOS1, PTGIS, THRSP, F2R, HSPA5, NKX2-2, SUSD4, MAPRE3, HAX1, NR6A1, MEF2C, TAF9, HLF, HAND2, GRB7, POU2F3, RIPPLY2, NGF

Column: 13059_2019_1713_MOESM2_ESM.xlsx-PageRank_UP-Unnamed_24
Caption: regulatory changes that are invisible to current analytical approaches. Thus, we generated healthy and T**2**  MSigDB enrichments for gene sets with altered centrality. (XLSX 14300 kb)
Genes (74): POLR2I, RAB26, PHB2, HYAL2, HSPA5, SOX12, TLR4, SRF, THRSP, PTGIS, ENG, PSMB5, CCNQ, NEUROD1, TRIP6, PFDN5, SNAI2, PSME1, YBX1, SRY, RPS6KA5, TXK, NDUFA13, TWIST1, TBL1X, SLIT3, SUSD4, OSR2, MAPRE3, NKX2-2, PIK3R2, MAP2K5, HEY1, KLF9, NUP93, NPAS3, TCF21, MEIS3, RORB, PF4, NR6A1, MAPK8IP1, TCF7, NCK2, PHGDH, NGF, NRARP, DDR2, MEF2C, SSBP3, SERPINE2, PRKACA, ELOB, NR0B1, ZFP36L2, ZNF416, MLXIPL, HLX, HAND2, LARP1, TAF9, USP2, LDB2, PPP1CA, TRIM6, LGALS9, TSPYL2, PAX6, TXN, TLE2, NPM1, PRKD1, STK40, INS

Column: 13059_2019_1713_MOESM2_ESM.xlsx-PageRank_UP-Unnamed_25
Caption: regulatory changes that are invisible to current analytical approaches. Thus, we generated healthy and T**2**  MSigDB enrichments for gene sets with altered centrality. (XLSX 14300 kb)
Genes (64): SNAI2, TRIM6, PRKACA, USP2, PAX6, LGALS9, SRF, NANOS1, NR6A1, NOVA1, TXK, OSR2, DLL4, FGF7, INSM1, HLX, SOX12, MAPRE3, MLXIPL, TLR4, INS, NPM1, RPS6KA5, TWIST1, SSBP3, HEY1, NGF, PHGDH, MAP2K5, STK40, PIK3R2, NKX2-2, TSHZ1, TSPYL2, PPP1CA, NEUROD1, TLE2, NCK2, SUSD4, ZFP36L2, PHB2, NDUFA13, NPAS3, YBX1, PSMC2, HYAL2, SLIT3, LDB2, PCBP3, SERPINE2, ZCCHC18, TAGLN3, THRSP, RIPPLY2, TCF21, TXN, RORB, VWC2L, MEF2C, PRKD1, PF4, CCNQ, SSBP4, MEIS3

Column: 13059_2019_1713_MOESM2_ESM.xlsx-PageRank_UP-Unnamed_26
Caption: regulatory changes that are invisible to current analytical approaches. Thus, we generated healthy and T**2**  MSigDB enrichments for gene sets with altered centrality. (XLSX 14300 kb)
Genes (66): EAPP, ZNF90, RORB, PHF1, TWIST1, SLC38A3, MAP2K5, NR0B1, PSME1, MEIS3, TCF21, TMSB4X, TEAD3, SSBP3, ZNF10, TAF9, POU2F3, TLR4, RPS6KA5, FZD8, PSMB5, SSBP4, TLE2, PF4, SNAI2, NPAS3, USP2, LARP1, ZFP36L2, NDN, LGALS9, PTGIS, NCK2, LDB2, PSMC2, MEF2C, RAB26, NR6A1, PAX6, INS, NKX2-2, MAPK8IP1, STK40, POLR2I, PHGDH, NGF, TCEAL1, SUSD4, NPM1, MYT1, YBX1, NUP93, PRKD1, TRIM6, FOXP2, SRF, NEUROD1, SOX12, PIK3R2, NDUFA13, RGMA, PRKACA, SLIT3, INSM1, TXK, TCF7

Column: 13059_2019_1713_MOESM2_ESM.xlsx-PageRank_UP-Unnamed_27
Caption: regulatory changes that are invisible to current analytical approaches. Thus, we generated healthy and T**2**  MSigDB enrichments for gene sets with altered centrality. (XLSX 14300 kb)
Genes (58): NRARP, SRF, PHB2, ZFHX4, FOXP4, MAGEL2, MAPK8IP1, TEAD3, TCF7, PSMB5, TWIST1, PAX6, HAND2, USP2, TAF9, PIK3R2, TXK, LDB2, LGALS9, NKX2-2, PF4, STK40, MLXIPL, RGMA, MEF2C, INSM1, VWC2L, NDN, LARP1, RORB, PRKACA, PHGDH, TMSB4X, SUSD4, RFX8, SERPINE2, PPP1CA, NEUROD1, TRIP6, NGF, TBL1X, TCF21, PSMC2, NR6A1, NCK2, POU2F3, ENG, RPS6KA5, TCEAL2, PHF1, TLR4, SLC38A3, TSPYL2, TRIM6, NDUFA13, SLIT3, ZNF697, MAP2K5

Column: 13059_2019_1713_MOESM2_ESM.xlsx-PageRank_UP-Unnamed_28
Caption: regulatory changes that are invisible to current analytical approaches. Thus, we generated healthy and T**2**  MSigDB enrichments for gene sets with altered centrality. (XLSX 14300 kb)
Genes (54): POLR1C, VGLL3, TBL1X, RORB, PRKACA, MAPK8IP1, HAX1, NEUROD1, FZD8, RPS6KA5, PPP1CA, PSMC2, MEF2C, TSHZ1, PF4, PIK3R2, NPM1, NKX2-2, ELOB, RFX8, TLR4, STK40, SERPINE2, TCEAL1, KLF9, SOX12, TSPYL2, SLC38A3, THRSP, TWIST1, PSME1, MEIS3, TXK, NRARP, RAB26, SRF, POU2F3, TCF7, TRIM6, PHF1, NGF, MAP2K5, NCK2, TXN, TRIP6, MLXIPL, SNAI2, NR0B1, LGALS9, F2R, OSR2, SLIT3, NDUFA13, RGMA

Column: 13059_2019_1713_MOESM2_ESM.xlsx-PageRank_UP-Unnamed_29
Caption: regulatory changes that are invisible to current analytical approaches. Thus, we generated healthy and T**2**  MSigDB enrichments for gene sets with altered centrality. (XLSX 14300 kb)
Genes (52): PF4, TRIM6, SNAI2, MAP2K5, OSR2, PFDN5, NKX2-2, POLR1C, PRKACA, NGF, CCNQ, TCF21, TWIST1, VWC2L, RPS6KA5, NEUROD1, SSBP3, PAX6, SRY, PSME1, TCEAL1, MAPK8IP1, SRF, PRKD1, NCK2, PPP1CA, MEF2C, PSMB5, SERPINE2, PTGIS, TLR4, RFX8, NRARP, NDN, SOX12, HAND2, HEY1, LGALS9, TXK, POLR2I, TXN, TSPYL2, NPM1, TAF9, RORB, ZFHX4, NR0B1, TLE2, YBX1, MAPRE3, SLIT3, MLXIPL

Column: 13059_2019_1713_MOESM2_ESM.xlsx-PageRank_UP-Unnamed_30
Caption: regulatory changes that are invisible to current analytical approaches. Thus, we generated healthy and T**2**  MSigDB enrichments for gene sets with altered centrality. (XLSX 14300 kb)
Genes (52): TWIST1, PRR16, TXN, RPS6KA5, NR6A1, HIVEP3, MEF2C, NRARP, PSMC2, PHB2, MAP2K5, NGF, SUSD4, NPAS3, SERPINE2, STK40, HAX1, MAPK8IP1, NPM1, TCF21, MAPRE3, USP2, VGLL3, ZFP36L2, YBX1, SLC38A3, ELOB, RIPPLY2, TCEAL2, FGF7, PRKD1, MLXIPL, ZCCHC18, RORB, TAF9, NDUFA13, TRIM6, SLIT3, RAB26, NCK2, TSPYL2, SRF, TLE2, PAX6, POU2F3, PRKACA, PF4, TLR4, SSBP3, OSR2, NKX2-2, TXK

Column: 13059_2019_1713_MOESM2_ESM.xlsx-PageRank_UP-Unnamed_31
Caption: regulatory changes that are invisible to current analytical approaches. Thus, we generated healthy and T**2**  MSigDB enrichments for gene sets with altered centrality. (XLSX 14300 kb)
Genes (48): PRKACA, RIPPLY2, SUSD4, NCK2, TRIM6, PHB2, STK40, RPS6KA5, HEY1, TCF21, PSMB5, TCEAL6, TRIP6, ZFHX4, TAF9, NANOS1, RORB, MLXIPL, NKX2-2, PHF1, SRF, SRY, SLIT3, NEUROD1, HSF2, NDN, NRARP, RGMA, TLR4, PSME1, TBL1X, MEF2C, TAGLN3, ZFP36L2, PRKD1, NR0B1, SERPINE2, FZD8, TSPYL2, PF4, PAX6, PFDN5, TWIST1, OSR2, SOX12, SNAI2, SSBP3, TXK

Column: 13059_2019_1713_MOESM2_ESM.xlsx-PageRank_UP-Unnamed_32
Caption: regulatory changes that are invisible to current analytical approaches. Thus, we generated healthy and T**2**  MSigDB enrichments for gene sets with altered centrality. (XLSX 14300 kb)
Genes (43): PSMB5, PIK3R2, NR6A1, NGF, RAB26, PRKD1, TBL1X, TRIP6, HAND2, PHB2, MLXIPL, NCK2, NRARP, PPP1CA, MEIS3, SRF, SUSD4, TXK, ZFP36L2, ELOB, TCF21, TAF9, NEUROD1, TCF7, PTGIS, HNF4G, TWIST1, SNAI2, HSPA5, NPM1, PRKACA, USP2, TLR4, TRIM6, NDUFA13, RORB, SLC38A3, PF4, STK40, PSMC2, TEAD3, YBX1, PAX6

Column: 13059_2019_1713_MOESM2_ESM.xlsx-PageRank_UP-Unnamed_33
Caption: regulatory changes that are invisible to current analytical approaches. Thus, we generated healthy and T**2**  MSigDB enrichments for gene sets with altered centrality. (XLSX 14300 kb)
Genes (36): TLE2, YBX1, SLIT3, RFX8, PSME1, PSMC2, HYAL2, TCF21, HAX1, NGF, RPS6KA5, PRKD1, TWIST1, NCK2, SRF, PHB2, ZNF419, SOX12, NPM1, NKX2-2, POU2F3, HSF2, TEAD3, POLR2I, TLR4, TXK, TMSB4X, SERPINE2, NDUFA13, PRKACA, OSR2, STK40, TAGLN3, USP2, POLR1C, TSPYL2

Column: 13059_2019_1713_MOESM2_ESM.xlsx-PageRank_UP-Unnamed_34
Caption: regulatory changes that are invisible to current analytical approaches. Thus, we generated healthy and T**2**  MSigDB enrichments for gene sets with altered centrality. (XLSX 14300 kb)
Genes (38): TAF9, PPP1CA, SNAI2, NR0B1, TWIST1, PSMB5, PAX6, PRKD1, RFX8, HSPA5, NDN, PF4, NPM1, SRF, RPS6KA5, ZNF90, RORB, TCF7, NGF, SERPINE2, TEAD3, TXN, PSME1, TRIP6, HEY1, VGLL3, TCF21, RGMA, TSHZ1, SLIT3, PIK3R2, TLR4, TRIM6, TCF24, SSBP3, NR6A1, INS, SRY

Column: 13059_2019_1713_MOESM2_ESM.xlsx-PageRank_UP-Unnamed_35
Caption: regulatory changes that are invisible to current analytical approaches. Thus, we generated healthy and T**2**  MSigDB enrichments for gene sets with altered centrality. (XLSX 14300 kb)
Genes (35): TCF21, VWC2L, SNAI2, PHF1, LARP1, NRARP, PTGIS, TLR4, TWIST1, PHB2, TCF7, SOX12, PF4, USP2, VGLL3, RORB, PAX6, SERPINE2, TXK, HIVEP3, PRKACA, PSMC2, TRIP6, TAGLN3, SSBP3, HYAL2, OSR2, PRKD1, SRF, NR6A1, TRIM6, NPM1, TXN, SRY, THRSP

Column: 13059_2019_1713_MOESM2_ESM.xlsx-PageRank_UP-Unnamed_36
Caption: regulatory changes that are invisible to current analytical approaches. Thus, we generated healthy and T**2**  MSigDB enrichments for gene sets with altered centrality. (XLSX 14300 kb)
Genes (32): YBX1, VGLL3, TCF21, SERPINE2, TXK, SRF, TXN, SRY, ZCCHC18, USP2, PHGDH, PSMB5, SNAI2, PSME1, PAX6, RORB, PPP1CA, SUSD4, PRKD1, TWIST1, TCF7, SLIT3, LDB2, PHF1, POU2F3, HSF2, PF4, NRARP, PHB2, TBL1X, INSM1, TLR4

Column: 13059_2019_1713_MOESM2_ESM.xlsx-PageRank_UP-Unnamed_37
Caption: regulatory changes that are invisible to current analytical approaches. Thus, we generated healthy and T**2**  MSigDB enrichments for gene sets with altered centrality. (XLSX 14300 kb)
Genes (31): STK40, PTGIS, TWIST1, HSPA5, OSR2, TAF9, PHF1, PF4, SOX12, LGALS9, SNAI2, PHB2, YBX1, SSBP3, TXN, TCF7, PSMB5, TRIM6, ZFP36L2, POU2F3, PRKD1, PRKACA, SLC38A3, RFX8, TCEAL1, PSMC2, NUP93, USP2, KLF9, SRF, PIK3R2

Column: 13059_2019_1713_MOESM2_ESM.xlsx-PageRank_UP-Unnamed_38
Caption: regulatory changes that are invisible to current analytical approaches. Thus, we generated healthy and T**2**  MSigDB enrichments for gene sets with altered centrality. (XLSX 14300 kb)
Genes (27): TLR4, OSR2, PSME1, PIK3R2, PPP1CA, SRY, HYAL2, ZNF419, MAP2K5, PAX6, PTGIS, PSMC2, TAF9, SRF, TXN, RORB, POLR2I, SOX12, LDB2, SERPINE2, VGLL3, PRKD1, TWIST1, TCF21, STK40, PRKACA, PHB2

Column: 13059_2019_1713_MOESM2_ESM.xlsx-PageRank_UP-Unnamed_39
Caption: regulatory changes that are invisible to current analytical approaches. Thus, we generated healthy and T**2**  MSigDB enrichments for gene sets with altered centrality. (XLSX 14300 kb)
Genes (27): SNAI2, PTGIS, TXK, ZNF90, INS, YBX1, TLR4, PRKD1, PIK3R2, MAP2K5, POU2F3, MAPRE3, TRIM6, USP2, SSBP3, PSMB5, PAX6, PFDN5, SLIT3, TAF9, PRKACA, PRR16, TCF21, PF4, TCF7, PPP1CA, PSME1

Column: 13059_2019_1713_MOESM2_ESM.xlsx-PageRank_UP-Unnamed_40
Caption: regulatory changes that are invisible to current analytical approaches. Thus, we generated healthy and T**2**  MSigDB enrichments for gene sets with altered centrality. (XLSX 14300 kb)
Genes (24): TRIM6, TSPYL2, MED19, STK40, PRKACA, RPS6KA5, TWIST1, SERPINE2, SNAI2, PSMB5, VWC2L, MEF2C, PHB2, TCF21, PRKD1, TEAD3, SOX12, PTGIS, PFDN5, YBX1, SSBP4, TCEAL1, LARP1, PSMC2

Column: 13059_2019_1713_MOESM2_ESM.xlsx-PageRank_UP-Unnamed_41
Caption: regulatory changes that are invisible to current analytical approaches. Thus, we generated healthy and T**2**  MSigDB enrichments for gene sets with altered centrality. (XLSX 14300 kb)
Genes (23): RIPPLY2, TLR4, PSMB5, PRKACA, TCF7, SUSD4, LDB2, PRKD1, TRIM6, TAF9, STK40, POU2F3, MEF2C, MEIS3, SRF, PSMC2, TXN, PSME1, TWIST1, TXK, TLE2, TRIP6, PHB2

Column: 13059_2019_1713_MOESM2_ESM.xlsx-PageRank_UP-Unnamed_42
Caption: regulatory changes that are invisible to current analytical approaches. Thus, we generated healthy and T**2**  MSigDB enrichments for gene sets with altered centrality. (XLSX 14300 kb)
Genes (25): RPS6KA5, SRY, PSMB5, LGALS9, PHF1, MEIS3, TWIST1, RGMA, TXK, PTGIS, VWC2L, TAF9, PSME1, USP2, TLR4, TCF21, TXN, TEAD3, PSMC2, MLXIPL, YBX1, TCF7, PRKD1, TRIM6, RORB

Column: 13059_2019_1713_MOESM2_ESM.xlsx-PageRank_UP-Unnamed_43
Caption: regulatory changes that are invisible to current analytical approaches. Thus, we generated healthy and T**2**  MSigDB enrichments for gene sets with altered centrality. (XLSX 14300 kb)
Genes (20): PSME1, ZFP36L2, TCF21, TXN, RPS6KA5, SERPINE2, USP2, ZFHX4, MLXIPL, MAP2K5, POLR2I, STK40, NCK2, TRIP6, TCF7, TCEAL1, PSMC2, RIPPLY2, TRIM6, TWIST1

Column: 13059_2019_1713_MOESM2_ESM.xlsx-PageRank_UP-Unnamed_44
Caption: regulatory changes that are invisible to current analytical approaches. Thus, we generated healthy and T**2**  MSigDB enrichments for gene sets with altered centrality. (XLSX 14300 kb)
Genes (20): ZNF394, RORB, PSME1, SNAI2, NDN, SLC38A3, POU2F3, TLE2, TWIST1, TXK, YBX1, TLR4, USP2, SLIT3, TXN, NCK2, VWC2L, TCF21, PTGIS, MAPRE3

Column: 13059_2019_1713_MOESM2_ESM.xlsx-PageRank_UP-Unnamed_45
Caption: regulatory changes that are invisible to current analytical approaches. Thus, we generated healthy and T**2**  MSigDB enrichments for gene sets with altered centrality. (XLSX 14300 kb)
Genes (18): TLR4, ZFP36L2, TCF7, STK40, RPS6KA5, PTGIS, MEF2C, TXK, SRF, SOX12, RGMA, NEUROD1, TRIM6, TXN, ZNF419, YBX1, SNAI2, NDN
